Paper: PMC3178875
Gene lists read by software from the paper's tables and supplementary files (Rummagene). Names were converted to human gene symbols, whatever the organism studied; row order is not kept.

Column: TOCHGENJ-5-62.nxml--Demethylase
Caption: **1**  Selected High-Resolution Crystal Structures of Human Lysine DemethylasesJMJD2AJMJD2CJMJD2DJMJD3FBXL11(hJHDM1A)PHF8KIAA1718LSD1
Genes (6): KDM1A KDM4A KDM4C KDM4D KDM6B PHF8
